Paper: PMC11435339
Gene lists read by software from the paper's tables and supplementary files (Rummagene). Names were converted to human gene symbols, whatever the organism studied; row order is not kept.

Column: nutrients-16-03146.nxml-Table_1-Gene_Name
Genes (11): G6PC1 ACOX1 PPARA FOXO1 MAPKAPK2 RXRA GSK3B FASN QKI SREBF1 TBP

Column: nutrients-16-03146.nxml-Table_2-Gene_Name
Genes (8): ACOX1 FABP4 PPARG COL1A1 UCP1 PLIN1 ADRB3 CIDEA
